Source: Rummagene, which extracts columns of genes from supplementary tables. Genes are given as human symbols even where the study used another organism, and not in the table's order.

Genes (6): GAPDH NQO1 GCLC CAT HSPA6 SOD1
Column: main.nxml-Table_1-Genes

Paper: PMC10839879
